Source: Rummagene, which extracts columns of genes from supplementary tables. Genes are given as human symbols even where the study used another organism, and not in the table's order.

Genes (26): AKR1C8 BUB1 CC2D1B CCNL2 CFAP57 CNDP1 DMBT1 DPYSL4 DSG2 EPS8L1 ERCC4 FOXRED2 IQGAP2 KCNV2 OR4K1 OXA1L PLXDC2 PNPLA6 RNF10 TASOR TJP2 TMEM216 TRAF5 URB2 ZNF226 ZNF665
Column: mmc1.pdf-2-GENE; mmc2.pdf-4-GENE

Paper: PMC12881754
